Paper: PMC9528698 (part 10 of 51)
Source: Rummagene, which extracts columns of genes from supplementary tables. Genes are given as human symbols even where the study used another organism, and not in the table's order.

Column: NIHMS1835045-supplement-Supp_table_45_5.xlsx-LMNA_control-Gene
Genes (33): AHRR, ALOX15B, ARHGAP20, ARHGAP35, CCND3, CD74, CDH11, CPM, CSGALNACT1, ELL2, ELMO1, FKBP5, FMN1, GLIS3, GRB10, IGSF21, INSR, KIAA0513, MAN1A1, NHSL1, NNMT, OGFRL1, PDGFB, PDK4, PKP2, PLCB1, PRDM5, PRKCH, PSTPIP2, ST6GALNAC3, TXNIP, WASHC2A, ZBTB16

Column: NIHMS1835045-supplement-Supp_table_45_5.xlsx-PKP2_control-Gene
Genes (40): A2M, ADISSP, ALCAM, ANKRD33B, ARRDC2, CCND3, CD74, CHKA, CLEC4E, CPE, CPM, CSGALNACT1, ELL2, FAM117B, FKBP5, FMN1, FOS, GALNT2, GLIS3, GREB1, INSR, KLF2, LHFPL6, MAN1A1, MRC1, MYC, NHSL1, OGFRL1, PDGFB, PDK4, PSME4, RGS1, SLC19A2, SRGAP2, SRGAP2B, TCEA3, TCF7L1, WASHC2A, ZBTB16, ZNF385C

Column: NIHMS1835045-supplement-Supp_table_45_5.xlsx-PVneg_control-Gene
Genes (30): ARRDC2, CCND3, CHKA, CPM, CSGALNACT1, CSMD1, CTDSPL, DIP2B, DOCK5, DSCAML1, FKBP5, GEMIN2, GLIS3, GRB10, HS3ST3B1, INO80D, INSR, KIAA0513, MAN1A1, NHSL1, PDGFB, PDK4, PKP2, SLC26A3, SLC27A6, UNKL, WASHC2A, ZBTB16, ZNF212, ZNF263

Column: NIHMS1835045-supplement-Supp_table_45_5.xlsx-RBM20_control-Gene
Genes (24): AASS, ACTA1, CCND3, CD302, CPM, CSGALNACT1, FKBP5, GLIS3, IGSF21, INSR, KCNMA1, MAN1A1, NHSL1, OGFRL1, PDE3B, PDGFB, PDK4, PKP2, ST6GALNAC3, STAT4, TXNIP, WASHC2A, ZBTB16, ZCCHC3

Column: NIHMS1835045-supplement-Supp_table_45_5.xlsx-TTN_control-Gene
Genes (42): A2M, ACTA1, ALOX15B, ANKRD16, BACH2, CCND3, CCNG2, CHPT1, CPM, CSGALNACT1, DOCK5, ELMO1, FKBP5, FMN1, GALNT2, GLIS3, GRB10, HHAT, IGSF21, INSR, KCNMA1, MAN1A1, MPP7, NHSL1, NPPB, OGFRL1, P2RY12, PDE3A, PDGFB, PDK4, PKP2, PPARGC1A, PTPRG, RPS6KA2, RYR2, SORT1, ST8SIA5, TXNIP, USF2, WASHC2A, ZBTB16, ZNF385B

Column: NIHMS1835045-supplement-Supp_table_27_9.xlsx-LMNA_control-Gene
Genes (460): AASS, ABCA5, ABHD2, ABHD3, ACADSB, ADCY9, ADGRG7, ADHFE1, AFF1, AFF2, AFF3, AFG2A, AHDC1, AK3, AKAP1, AKAP12, AKAP6, AKNA, AKT3, ALDH6A1, AMOT, ANGPT1, ANGPT4, ANKRA2, ANKRD33B, ANKS1A, APAF1, APP, AR, ARGLU1, ARHGAP10, ARHGAP17, ARHGAP24, ARHGEF7, ARID1B, ARID5B, ARL15, ATG2B, ATOSA, ATP10A, ATP11C, ATXN7L1, AUH, BABAM2, BACH2, BCKDHB, BCL2, BCL6, BICC1, CABP1, CACHD1, CACNA1A, CACNA1C, CAMK1D, CAMK2G, CARMIL1, CAT, CBR4, CCND3, CD47, CDC14A, CDC5L, CDK14, CDK6, CEP112, CEP295, CEP350, CERS6, CFLAR, CHST3, CHST7, CHSY3, CLMN, CNKSR3, COL19A1, COL21A1, COL4A5, CPED1, CRADD, CRIM1, CRTC3, CRYBG3, CSNK1G1, CSRNP3, CTDSPL, CTNNAL1, CTTNBP2, CXCL10, CYLD, CYP7B1, DDX17, DENND3, DGKB, DGKG, DICER1, DIP2C, DIPK1A, DMD, DMTF1, DOCK4, DOCK5, DOCK8, DOCK9, DST, DTNA, DYNC1I1, DYNC2H1, ECHDC2, EFNB2, EFR3A, EGFR, EIF4E3, ELF1, ELN, ELOVL5, EMILIN3, ENAH, EPHA4, EPS15, ERBB4, ERC1, ERCC6, ERO1B, ETFA, EVA1C, EVL, EZR, FAM111A, FAM161A, FAM168A, FAM241A, FBN1, FBXL2, FBXO32, FBXO34, FBXO38, FCHO2, FCHSD2, FIG4, FIGN, FILIP1, FKBP5, FNIP2, FOS, FOXN2, FOXO1, FOXO3, FRYL, FSTL4, FUT8, FXYD1, GAB1, GARNL3, GHR, GOLGA8B, GPC6, GRB10, GRIN2A, GRIN2C, GRIP2, HAPLN2, HBA2, HBB, HIF3A, HIVEP3, HNRNPD, HP1BP3, HSD17B4, HSDL2, HSPG2, IGF1R, IL1RAPL1, IMMP2L, INPP5A, IPO8, IQCB1, IRAG1, IRAK3, IRS1, ITGA8, ITGAV, ITPR2, ITSN2, JADE1, JAK1, JPH2, KALRN, KAT6B, KCNAB1, KCNB1, KCNK3, KCNQ3, KDM6A, KIAA0232, KIAA1217, KIF13A, KIFAP3, KLF12, KLF7, KLHL36, L3MBTL4, LAMA3, LAMB1, LDB1, LDB3, LDLRAD2, LGI4, LGR6, LHFPL1, LMOD1, LONRF1, LONRF2, LPP, LRCH1, LRRC37B, LRRC4, LRRK2, LTBP1, MAGI2, MAML3, MAN1A1, MAN2A1, MAP2K6, MAP3K5, MAP4K5, MAPK10, MAPK8, MARCHF3, MAX, MBNL1, MBOAT2, MED13L, MEF2D, MEIS2, MERTK, METTL4, MFHAS1, MIPOL1, MKNK1, MOB3B, MOK, MON2, MSRB3, MT1E, MTERF2, MTSS1, MXD4, MXI1, MYCBP2, MYH11, MYLIP, MYLK, MYO1D, MYO1E, MYOCD, N4BP1, N4BP2L1, NAA16, NCKIPSD, NCOA1, NCOA2, NCOA3, NDRG3, NEDD9, NEXN, NFASC, NFIA, NHSL1, NIBAN1, NIPAL2, NIPBL, NNMT, NPIPB5, NPPA, NR4A1, NTRK2, NTRK3, NUDT4, OXCT1, PACS2, PAK1, PALLD, PAM, PARD3B, PBX3, PCDH9, PCED1B, PCGF5, PCSK5, PDGFC, PDLIM5, PDZRN3, PER1, PHF14, PHKA1, PIAS1, PICALM, PIK3R1, PIP4K2A, PLB1, PLCB1, PLCL1, PLD5, PLPP1, PLPP3, PLXDC2, PNPLA7, PPFIA2, PPIP5K2, PPP1CB, PPP2R5A, PPP6R3, PRDM4, PRELID2, PRICKLE2, PRKCE, PRLR, PRPS2, PRR16, PRRG4, PTCH1, PTEN, PTPN12, PTPN13, PTPN14, PTPRG, PWWP3B, RAB11FIP3, RANBP3L, RAP2A, RAPGEF2, RAPGEF5, RASAL2, RASGEF1B, RASSF4, RB1CC1, RBBP6, RBM33, RBMS3, RBPMS, RCAN2, RCBTB1, RFTN2, RGCC, RGN, RGS11, RGS7BP, RNASEH2B, RNF115, RNF180, RNPC3, ROCK2, ROR1, RORA, RPA1, RPP38, RRAD, RUSC2, SAMHD1, SCAF8, SCN3A, SCN7A, SESTD1, SETD3, SETD7, SFXN5, SH3RF3, SHOC1, SIN3B, SLC10A7, SLC1A3, SLC35F1, SLC35F5, SLC38A11, SLC38A2, SLC39A11, SLC44A1, SLC4A7, SLC66A2, SLC6A1, SLITRK4, SMAD1, SMC4, SMOC2, SND1, SORT1, SPAG9, SPIN1, SPOCK1, SPOP, SRGAP1, SRL, ST6GAL1, SUGCT, SUN2, SUSD5, SWAP70, SYNE2, TACR1, TARS3, TASOR, TBC1D1, TBL1X, TBX19, TCF7L2, TCTN2, TENT4B, TIPARP, TMEM108, TMEM131L, TMEM204, TMEM260, TMEM38B, TMEM51, TMEM74B, TMTC1, TNIK, TNIP1, TNS3, TOX2, TPCN1, TPM1, TPP2, TPTEP2-CSNK1E, TSC22D1, TSC22D3, TSPAN5, TSPAN8, TSPYL2, TTC28, TTLL7, TUBA1C, UBE2Q2, UBR5, UGGT2, ULK2, UNC13B, USP12, UTRN, VCL, WASHC4, WDFY3, WWOX, XYLT1, YPEL1, ZBTB10, ZBTB16, ZBTB7C, ZDHHC21, ZEB1, ZFAND5, ZFAT, ZFHX3, ZFYVE28, ZHX3, ZNF189, ZNF385D, ZNF518A, ZNF704, ZSWIM6

Column: NIHMS1835045-supplement-Supp_table_27_9.xlsx-PKP2_control-Gene
Genes (344): AASS, ABCA5, ABHD3, ACADSB, ADARB2, ADCY9, ADIPOR2, AFF1, AFF2, AFF3, AGTR1, AKAP12, AKT3, ALDH1L2, ALDH6A1, ALDH7A1, AMFR, AMN1, ANGEL2, ANGPT1, ANK2, ANKIB1, ANKRD33B, ANKS1A, APP, ARHGAP10, ARHGEF7, ARID1B, ARL15, ATOSA, ATP10A, BACH2, BCKDHB, BCL2, BCL6, BICC1, BRAF, BRWD1, C7, CACHD1, CARMIL1, CAT, CBR4, CCDC171, CCDC191, CCL4, CCND3, CCNG2, CD47, CDC42EP4, CDS2, CEBPD, CEP192, CEP350, CEP85L, CERS6, CHST7, CLMN, CNOT6L, COL21A1, CPM, CREBRF, CRIM1, CTDSPL, CYBRD1, DDX60, DENND3, DGKG, DICER1, DIP2B, DIP2C, DIPK1C, DNAI4, DOCK4, DOCK5, DOCK8, DOCK9, DTNA, DUSP1, DYNC1I1, DYRK1A, ECHDC2, EFNB2, EFR3A, EGFR, EGR1, ELF1, ELK1, ELN, ELOVL2, ELP1, EMILIN3, EPHA4, EPS15, ERC1, ERO1B, EVA1C, EVL, EZR, F13A1, FAM168A, FBXL2, FBXL20, FBXO32, FBXW4, FCHSD2, FHL5, FKBP5, FNBP1L, FOS, FOXN2, FOXO1, FOXO3, FRYL, GAS6, GATA6, GNAL, GRB10, HAPLN2, HAT1, HBA1, HBA2, HBB, HBP1, HIRA, HP1BP3, HSPG2, ICAM2, IGF1R, IGF2R, IL1RAPL1, IMMP1L, IP6K2, IRAK3, IRS2, ITGA8, ITIH5, JADE1, JAK1, JMY, JUND, KALRN, KAT6B, KCNB1, KCNQ3, KCTD3, KIF13A, KIF3C, KLF12, KLHDC1, KLHL24, KLHL36, L2HGDH, LAMB1, LDB3, LDLRAD4, LEKR1, LEMD3, LGR6, LIMD1, LIN52, LINGO1, LONRF2, LPP, LRBA, LRCH1, LRP11, MAML1, MAML3, MAN1A1, MAP2K6, MAP3K3, MAP4K5, MAPK10, MAPK8, MARCHF3, MATN3, MAX, MED13L, MERTK, MOB3B, MR1, MT1E, MT2A, MTSS1, MTURN, MXD4, MXI1, MYO1E, MYO5C, N4BP2L1, NADK2, NBN, NCALD, NCKIPSD, NCOA2, NCOA3, NFASC, NFIA, NHSL1, NIPAL2, NNMT, NPAS3, NR4A1, NTRK2, OGA, OSBPL8, P2RY14, PAG1, PARD3, PARD3B, PARP16, PCCA, PCED1B, PCOLCE2, PDK4, PER1, PHLDA1, PIAS1, PICALM, PIK3R1, PIP4K2A, PIWIL4, PKP4, PLB1, PLCB1, PLD5, PLOD1, PLPP3, PLXDC2, PNPLA7, PPM1B, PPP1CB, PRELID2, PREX2, PRLR, PRR16, PSEN1, PTEN, PTGDR2, PTPN12, PTPN13, PTPN14, PTPRG, PWWP3B, RAB8B, RAD21, RAI2, RANBP3L, RANBP9, RAPGEF2, RAPGEF5, RASAL2, RASD1, RASGEF1B, RASSF4, RBMS3, RCAN2, RCN2, REPS2, RERE, RFTN2, RGCC, RHOB, RIMKLB, RNF115, ROCK2, RORA, RRAS2, RREB1, RYBP, SAMHD1, SARAF, SCN3A, SCN7A, SEC24B, SEMA6D, SGMS1, SHOC1, SLBP, SLC10A7, SLC25A29, SLC26A3, SLC35F5, SLC38A11, SLC39A11, SLC44A1, SLC4A7, SLC67A1, SMC4, SOS2, SPRED2, SPTBN1, SSBP3, ST6GAL1, SUSD5, SWAP70, TACR1, TASOR, TBC1D1, TCF7L2, TCP11L2, TENT4B, TFDP2, TIPARP, TMEM204, TMEM216, TMEM50B, TMEM51, TMTC1, TNFRSF21, TNRC6B, TOR1AIP1, TOX2, TPCN1, TSC22D1, TSC22D3, TSPAN5, TSPAN8, TSPYL2, TUBA1C, TUBD1, UBL3, ULK2, UPB1, UST, VAPA, VCL, WASF2, WBP2NL, WWOX, XKR6, XYLT1, YPEL1, ZBTB16, ZFAND5, ZFHX3, ZFYVE28, ZNF138, ZNF385D, ZNF438, ZNF483, ZNF704, ZP1

Column: NIHMS1835045-supplement-Supp_table_27_9.xlsx-PVneg_control-Gene
Genes (122): ABHD3, ADCY9, AFF1, AFF2, AFF3, AKAP6, AKT3, APP, ARHGAP10, ARL15, ASTN1, ATP10A, ATXN1, BACH2, BCL2, BICC1, CALCRL, CARMIL1, CCND3, CD53, CEP112, CHSY3, COL4A5, COL8A1, CPED1, CRIM1, CRTC3, CTDSPL, CYP7B1, DIP2C, DIPK1A, DOCK4, DOCK8, DTNA, EGFR, EGR1, FAM111A, FBXO32, FCHSD2, FKBP5, FOS, FOXO3, GAB1, GABPA, GPC6, GRB10, GRIN2A, HP1BP3, HPX, ICAM2, IFI44L, IFI6, IGF1R, IL1RAPL1, KCNAB1, KCNB1, KCNQ3, KIF13A, KIF5C, LTBP1, MAML3, MAN1A1, MAP3K5, MCU, MECOM, MED13L, MFHAS1, MOB3B, MTSS1, MX1, MYO1D, MYO1E, MYOCD, N4BP2L1, NCOA2, NCOA3, NFASC, NFIA, NOX4, NPAS3, NPPB, NTRK2, OAS1, OSBPL9, PARP14, PID1, PIP4K2A, PLB1, PLCB1, PLD5, PLXDC2, PPP1CB, PRLR, PRR16, PTPN14, PTPRG, RAPGEF2, RASAL2, RCAN2, RGS7BP, RYBP, SAMHD1, SCN3A, SCN7A, SHOC1, SLC38A11, SLC44A1, SWAP70, TBC1D1, THRB, TMEM131L, TMTC1, TOX2, UTRN, VCL, WWOX, XAF1, XYLT1, ZBTB16, ZFHX3, ZNF559-ZNF177, ZNF704

Column: NIHMS1835045-supplement-Supp_table_27_9.xlsx-RBM20_control-Gene
Genes (294): AASS, ABCA5, ABHD3, ADCY9, ADGRB3, ADHFE1, AEBP1, AFF1, AFF2, AFF3, AFF4, AKAP12, AKAP6, AKT3, ALDH1A2, ANGPT1, ANKRA2, APBA1, APOA1, ARGLU1, ARHGAP10, ARHGAP24, ARHGEF7, ARID5B, ATG2B, ATL2, ATOSA, ATP10A, ATP10D, ATP11C, AUTS2, BACH2, BCKDHB, BCL2, BICC1, BRWD1, C11orf96, CACHD1, CACNA1A, CARMIL1, CAT, CCDC3, CCND3, CD47, CEP112, CEP350, CFAP221, CFLAR, CLASP1, CLMN, CLU, CNKSR3, CNNM2, CNOT6L, COL4A5, CPED1, CRTC3, CTDSPL, CTNNB1, DENND3, DGKG, DICER1, DIP2C, DIPK1A, DNAI4, DOCK4, DOCK8, DOCK9, DSTN, DTNA, DUOX2, DUSP1, ECHDC2, EGFR, EGR1, ELF1, ELL2, ELN, EMILIN3, EPHA4, EPS15, ERBB4, ERC1, ERO1B, FAM168A, FBXL2, FBXL20, FBXO32, FBXO34, FCHSD2, FILIP1, FKBP5, FOS, FOSB, FOXO1, FOXO3, FRAS1, FRYL, FSTL4, GEM, GNAO1, GPC6, GRB10, GRIN2C, HAPLN2, HBA2, HBB, HBP1, HNRNPA3, HNRNPU, HP1BP3, HSD17B4, HSDL2, ID1, ID3, ID4, IKZF1, IP6K3, IRAK3, IRS2, ITGA8, JADE1, JAK1, JMY, JUNB, KALRN, KCNAB1, KCNB1, KDM1A, KIF13A, KIFAP3, KLC1, KLF15, KLHL24, L3MBTL4, LAMA3, LAMA5, LENG8, LONRF1, LONRF2, LRCH1, LRRC37B, LTBP1, LUC7L3, MAML3, MAP2K6, MAP3K5, MAP7D3, MAPK8, MARCHF3, MAX, MED13, MED13L, MEF2D, MEIS2, MERTK, MKNK2, MOB3B, MPDZ, MPHOSPH8, MRPS31, MT1E, MT1X, MT2A, MTSS1, MXD4, MXI1, MYH11, MYO1D, MYO1E, MYOCD, MYOM1, N4BP2L1, NADK, NCKIPSD, NCOA2, NCOA3, NEDD9, NFASC, NFIA, NIBAN1, NIPSNAP2, NNMT, NOS1AP, NPIPB5, NPPA, NR4A1, NR4A2, NR4A3, NTN4, NTRK2, NTRK3, NUDT4, OSBPL9, P2RY14, PARD3B, PCED1B, PCGF5, PCOLCE2, PCSK5, PDGFC, PDK4, PER1, PHC1, PHLDA1, PICALM, PIP4K2A, PLCB1, PLD5, PLPP1, PLPP3, PLS3, PLXDC2, PLXNA2, PPIP5K2, PPP1CB, PPP1R12A, PPP2R5A, PPP6R3, PRICKLE2, PRLR, PTEN, PTPN14, PWWP3B, RANBP3L, RAPGEF2, RAPGEF5, RASAL2, RASSF4, RBBP6, RBPMS, RCAN2, RFTN2, RGS7BP, RHOB, RIMKLB, RIMOC1, RNF115, RNPC3, ROCK2, SAMHD1, SCN3A, SCN7A, SH3RF3, SHOC1, SLC10A7, SLC38A11, SLC4A7, SLC6A1, SMAD9, SMARCA2, SMARCD3, SMC4, SMOC2, SORT1, SOS2, SOX18, SPARCL1, SPOCK1, ST6GAL1, STXBP4, SUSD5, SWAP70, SYNE2, TARS3, TASOR, TBC1D1, TBL1X, TBX2, TCF7L2, THBS1, THRB, TIPARP, TMEM131L, TMEM204, TMEM38B, TMEM51, TMTC1, TOX2, TSC22D1, TUBA1C, UBR5, UTRN, XYLT1, YBX3, YPEL3, ZBTB16, ZBTB7C, ZDHHC21, ZFAND5, ZFHX3, ZNF385D, ZNF704, ZSWIM6

Column: NIHMS1835045-supplement-Supp_table_27_9.xlsx-TTN_control-Gene
Genes (229): AASS, ABCA5, ADAM33, ADARB2, AFF1, AFF2, AFF3, AHDC1, AKAP6, AKT3, ALDH6A1, ANK2, ANKMY1, ANKRD33B, ARGLU1, ARHGAP10, ARHGAP24, ARHGEF7, ARID5B, ARL15, ARL17B, ASAP1, ATOSA, ATP10A, ATP10D, BACH2, BAIAP2L2, BCL2, BICC1, BTBD8, CABP1, CACHD1, CACNA1A, CARMIL1, CAT, CCDC171, CCDC3, CCND3, CDK14, CEP112, CEP350, CERS6, CLASP1, CLMN, CRIM1, CRTC3, CTDSPL, DENND3, DGKG, DIP2C, DMTF1, DOCK4, DOCK8, DOCK9, DST, DTNA, ECHDC2, EGFR, EIF1AY, ELF1, ELN, EPHA4, EPS15, ERBB4, ERO1B, EVA1C, EVL, FAXDC2, FBXO32, FILIP1, FKBP5, FOXO1, FOXO3, FSTL4, GLDN, GPC6, GRB10, GRIN2A, GSTA4, HAPLN2, HBA2, HBP1, HIP1, HIRA, HP1BP3, HSPG2, IGF1R, IL1RAPL1, IQCB1, IRAK3, ITGA8, KALRN, KAT6B, KCNAB1, KCNB1, KCNQ3, KDM3A, KIF13A, KLF12, KLHL24, KLHL36, L3MBTL4, LAMA3, LAMB1, LDB3, LHFPL1, LNPEP, LPP, LRRC37B, MAML3, MAN1A1, MAP2K6, MAP7D3, MARCHF3, MAX, MB, MED13L, MEF2D, MERTK, MOB3B, MTSS1, MXD4, MYH11, MYL2, MYO1D, MYO1E, MYOCD, N4BP2L1, NCKIPSD, NCOA2, NCOA3, NDRG3, NEXN, NFASC, NFIA, NIBAN1, NPIPA1, NPIPB5, NPPA, NTRK2, NTRK3, OXCT1, PARD3B, PBX3, PCDH9, PER1, PIP4K2A, PLCB1, PLD5, PLPP3, PLXDC2, PPP1CB, PRICKLE2, PRKAR1B, PRKCE, PRLR, PRRG4, PTEN, PTPN13, PTPN14, PTPRG, PWWP3B, PYROXD2, RALGAPA2, RANBP3L, RAPGEF5, RASAL2, RASSF4, RCAN2, REPS2, RFC3, RFTN2, RGS7BP, RNF115, RNF180, RORA, SAMHD1, SCN3A, SCN7A, SCN9A, SCRG1, SERTAD2, SHOC1, SLBP, SLC35F1, SLC38A11, SLC39A11, SLC4A7, SLC6A1, SPARCL1, SPSB1, SRGAP1, ST6GAL1, ST8SIA6, SUGCT, SUSD5, SWAP70, TASOR, TBC1D1, TBL1X, TCF7L2, TENT4B, TFDP2, THSD7B, TIPARP, TMC7, TMEM108, TMEM51, TMTC1, TNIP1, TNS3, TOX2, TPCN1, TPM1, TSC22D1, TSPAN5, TUBA1C, UBAP1, ULK2, VCL, WWOX, XKR6, XYLT1, YPEL1, ZBTB16, ZFAND5, ZFHX3, ZNF385D, ZNF704

Column: NIHMS1835045-supplement-Supp_table_20_7.xlsx-LMNA_control-Gene
Genes (764): AACS, ABCC5, ABHD2, ABLIM1, ACSF2, ADAMTS3, ADAMTSL1, ADCY2, ADCYAP1R1, ADD3, ADGRA3, ADGRG7, ADRA1B, ADSS2, AFAP1L2, AFDN, AFF1, AFF2, AFF3, AGMO, AGPS, AIDA, AKAP11, AKAP13, AKT3, ALDH1L2, ALDH5A1, ALDH7A1, AMOTL1, ANAPC4, ANK2, ANK3, ANKRD28, ANKRD36C, ANKS1A, ANO2, ANTXR2, ANXA4, ANXA5, AOPEP, APBB2, APLF, APPL2, ARGLU1, ARHGAP10, ARHGAP18, ARHGAP21, ARHGAP26, ARHGEF26, ARHGEF7, ARID1B, ARL15, ARRDC2, ART4, ASAP1, ASAP2, ASCC3, ATG10, ATG2B, ATL1, ATOSA, ATP10A, ATP10D, ATP11A, ATP11B, ATP2B1, ATP9A, ATXN10, ATXN7L1, AUH, BABAM2, BACH2, BCKDHB, BCL2L11, BICC1, BLTP1, BLZF1, BMP2, BMP2K, BMP4, BNIP3L, BOC, BOD1L1, BPHL, BTBD10, BTBD7, BTBD8, BTBD9, BTN3A1, C14orf132, C1orf198, C1orf21, C2CD5, C5, CA5B, CADPS2, CARMIL1, CASK, CCDC102B, CCDC149, CCDC171, CCDC50, CCDC68, CCN2, CCND3, CCNG2, CCNY, CD109, CDC14A, CDH11, CDK14, CDKL1, CDYL, CELF2, CENPE, CEP120, CEP192, CEP290, CEP95, CERS6, CFAP44, CFH, CHD6, CHST7, CHSY3, CIBAR1, CILK1, CLASP1, CLK4, CLMN, CNIH3, CNKSR2, CNTN4, CNTRL, COBLL1, COL16A1, COL21A1, COL4A1, COL4A2, COL4A3, COL4A4, COL8A1, COLEC12, COLGALT2, COMMD10, CORIN, CPED1, CRACD, CRADD, CRIM1, CRISPLD1, CRPPA, CSAD, CSNK1G3, CSRNP3, CTDSPL, CTIF, CTTNBP2, CYP19A1, DAAM2, DAPK1, DCAF17, DCAF6, DCBLD2, DCDC2C, DDX17, DDX60L, DENND1A, DENND4C, DENND6A, DERA, DGKH, DGLUCY, DIAPH1, DIP2C, DIXDC1, DMTF1, DNAAF5, DNAH5, DOCK1, DOCK11, DOCK5, DOCK9, DOK6, DPYD, DPYSL2, DPYSL3, DST, DYNC1LI1, DYNC2LI1, E2F3, ECHDC2, EDIL3, EDNRA, EEF2K, EFCAB6, EFHD1, EFR3A, EGFR, ELAPOR2, ELF1, ELMOD1, ENOX1, ENOX2, ENTPD5, EP400, EPC2, EPHA3, ERCC6, ERGIC1, ERRFI1, ESYT2, ETV5, EVC2, EVI5, EVL, EXOC1, FAM117B, FAM120B, FAM13A, FAR1, FARS2, FAT4, FBXL2, FBXO38, FBXO42, FCHO2, FCHSD2, FGD4, FGF14, FGFR1OP2, FGR, FHIT, FIGN, FKBP5, FLI1, FLRT2, FMNL2, FNIP2, FOSB, FOXN3, FOXO3, FOXP1, FRAT2, FREM1, FRYL, FSD1L, FSTL1, GAB1, GALNT11, GALNT13, GALNT7, GALR1, GAMT, GAREM1, GATA6, GEMIN8, GHR, GLI3, GLIPR1L2, GLIS1, GLRX, GLS, GLUD1, GLYATL2, GNAI1, GOLGA6L9, GOLGA8B, GPCPD1, GPR137B, GRB10, GULP1, GXYLT1, HACE1, HAPSTR1, HBA1, HBA2, HBB, HBP1, HECTD4, HEG1, HERC3, HERC5, HEY1, HIVEP1, HIVEP2, HLF, HMGCLL1, HSD17B4, HTR2A, HTT, ICE1, IFT57, IGF1R, IL16, IL17D, IL17RD, IL1RAPL1, IMMP2L, IMPA1, INPP4A, INPP5A, IP6K2, IQCB1, IQGAP2, IRAK3, IRS2, ITGA1, ITGA9, ITGAV, ITGB5, ITGB8, ITPR1, ITPR3, JAK1, JAK2, JAM3, JMY, KALRN, KANK1, KAT2B, KAT6B, KATNAL1, KCNMA1, KCNN3, KCNT2, KCTD1, KCTD3, KDM3A, KDM6A, KIAA0586, KIDINS220, KIF13A, KIF13B, KIF27, KIF5C, KIRREL3, KITLG, KLC1, KLF12, KLF2, KLF3, KLF7, KLF8, KLHL24, KLHL29, KLHL3, LAMA3, LAMB1, LDLRAD4, LENG8, LHFPL2, LMLN, LMO7, LMX1A, LONRF2, LRBA, LRMDA, LRP11, LRRC17, LRRC58, MACF1, MAGI2, MALRD1, MAMDC2, MAP1B, MAP2, MAP3K3, MAP3K4, MAP3K6, MAP4, MAP4K3, MAP4K5, MAPK8, MARCHF8, MASP1, MAST4, MBNL1, MBNL2, MBOAT1, MBOAT2, MCC, MCUB, MED13L, MED27, MEGF6, MEOX2, METTL4, MFAP5, MGMT, MID2, MINDY3, MIPEP, MIPOL1, MLLT3, MME, MOB3B, MRC1, MRPS31, MRTFA, MTM1, MTMR10, MTR, MTURN, MTUS1, MXD4, MXI1, MYO1D, MYO1E, MYO9A, N4BP2L1, NADK, NAF1, NAP1L1, NARS2, NAV2, NBN, NBPF11, NBPF12, NBPF9, NCAM1, NCKAP1, NCKAP5, NCKIPSD, NCOA2, NDE1, NDRG1, NECTIN3, NEDD4, NEK11, NEK3, NEK7, NEO1, NET1, NGEF, NHS, NHSL2, NIBAN1, NIN, NKAIN3, NLRP1, NMD3, NNMT, NOX4, NPAS3, NREP, NRG3, NRK, NRP1, NRXN3, NT5DC3, NTF3, NTRK3, NUBPL, OGA, OGFRL1, OGT, OSBPL6, OSBPL8, PACRGL, PACSIN2, PAG1, PAM, PAPLN, PAPOLA, PARD3, PARD3B, PARP4, PCDH9, PCMTD1, PCMTD2, PCOLCE2, PCSK6, PDGFA, PDK3, PDK4, PDLIM1, PDS5A, PDZD2, PDZRN4, PELI1, PELI2, PER1, PHACTR1, PHLPP2, PI16, PIK3C3, PIK3CA, PIK3R1, PIKFYVE, PIP4K2A, PIWIL4, PLA2R1, PLAGL1, PLB1, PLCB4, PLCE1, PLCG2, PLCL2, PLEKHA1, PLEKHA2, PLEKHH2, PLGRKT, PLSCR4, PLXDC2, PLXNA2, PNPLA7, POC1B, PODN, POLA1, PON2, POSTN, PPIL6, PPM1B, PPP1CB, PPP1R12A, PPP2R1B, PPP2R2A, PPP6R3, PRELID2, PREP, PREX2, PRICKLE2, PRIMA1, PRIMPOL, PRKAG2, PRKAR2B, PRKCE, PRKD1, PRMT7, PRR16, PRTG, PTK2, PTPN13, PTPN21, PTPN9, PTPRG, PTPRK, PTPRM, PWWP3B, PXDC1, PXDNL, QTMAN, RAB8B, RABGAP1, RABGAP1L, RAD51B, RADIL, RAI2, RALGAPA1, RALGAPA2, RAMP2, RANBP17, RAP1A, RAP1GAP2, RAPGEF2, RASA2, RASAL2, RASSF2, RB1CC1, RBM12B, RBM33, RBMS1, RBMS3, RCAN2, RCBTB2, RCL1, REPS1, RERE, RETREG1, RFTN2, RFX3, RGCC, RGS11, RHOBTB3, RIMKLB, RMND5A, RNF115, RNF130, RNF144A, RNF180, RNF217, ROR1, RORA, RREB1, RTTN, RUFY3, SAFB2, SAMD9L, SCAF11, SCFD2, SCN7A, SCUBE2, SENP7, SEPTIN11, SERTAD2, SESN1, SESN3, SETDB2, SEZ6L, SFSWAP, SGIP1, SH3BGRL, SH3RF3, SHISA6, SHROOM3, SIN3B, SIRT5, SKIC3, SLAIN2, SLC22A15, SLC25A45, SLC38A6, SLC41A2, SLC44A1, SLC9B1, SLCO3A1, SLITRK4, SLK, SLX4IP, SMAD7, SMAD9, SMARCA2, SMARCAL1, SMCHD1, SMYD3, SNCAIP, SOAT2, SOCS2, SORBS1, SORBS3, SORT1, SOS2, SOX13, SOX5, SPATA18, SPECC1, SPEF2, SPRED2, SPSB1, SRGAP1, SRGAP2, SSX2IP, STIM1, STK17B, STK24, STK38, STK39, STON2, SULF1, SUPT3H, SUSD4, SWAP70, SYNE1, SYNPO2, SYT17, SYTL4, TACC1, TAF4B, TARBP1, TATDN1, TBC1D1, TBC1D19, TBC1D32, TBC1D5, TBCK, TBX15, TCP11L1, TCP11L2, TENM4, TENT4A, TET2, TFDP2, TGFB2, THSD4, TIAM1, TIPARP, TIPE3, TM7SF3, TMEM131, TMEM131L, TMEM132C, TMEM144, TMEM204, TMEM260, TMEM44, TMEM50B, TMEM71, TNFAIP3, TNIK, TNS1, TOP2B, TOP6BL, TOR1AIP1, TP53I3, TPD52L1, TPP2, TRIM22, TRIO, TRMT9B, TSC22D2, TSC22D3, TTLL11, TTLL7, TXLNG, UACA, UBE2E2, UBE2Q2, UBN2, UBR5, UGGT2, UGP2, ULK1, ULK2, USP24, USP38, USP40, USP47, USP53, USP54, UST, UTRN, VIPR2, WARS2, WASF2, WDFY2, WDFY3, WDR27, WDR35, WDR48, WEE1, WNT9A, XG, XPO1, XPO7, YPEL2, YTHDC1, ZBTB1, ZBTB16, ZBTB20, ZC3H13, ZDHHC21, ZEB1, ZFAND5, ZFHX3, ZFHX4, ZFP30, ZFYVE28, ZMAT1, ZMIZ1, ZNF117, ZNF280D, ZNF326, ZNF365, ZNF385D, ZNF407, ZNF438, ZNF44, ZNF471, ZNF518A, ZNF532, ZNF704, ZNF780B, ZNF83

Column: NIHMS1835045-supplement-Supp_table_20_7.xlsx-PKP2_control-Gene
Genes (400): A2M, AASS, ABHD3, ABLIM1, ADCY2, ADGRA3, ADIPOR2, ADRA1B, AFF1, AFF3, AGMO, AKAP13, AKT3, ALDH6A1, ANK3, ANKRA2, ANKRD28, ANO2, ANTXR2, ANXA3, AOX1, ARHGAP10, ARHGAP18, ARHGAP26, ARHGEF26, ARHGEF28, ARID1B, ARL15, ARRDC2, ASAP1, ASAP2, ATOSA, ATP10A, ATP10D, ATP1A1, ATP2C1, ATP9A, BACH2, BCAT1, BEAN1, BMP4, BNIP3L, BTBD8, BTG2, C14orf132, C5, CARMIL1, CASK, CCDC28A, CCND3, CCNG2, CCSAP, CD109, CD99, CDC14A, CDH13, CDK15, CELF2, CERS6, CFH, CHST7, CLEC2D, CMTM3, CNKSR2, CNKSR3, COL21A1, COL4A1, COL4A2, COLEC12, CPED1, CREBRF, CTDSPL, CTIF, CTSF, CTTNBP2, CYP4B1, DAAM2, DAPK1, DDIT4, DDR2, DDX60L, DENND1A, DENND4C, DENND6A, DGKE, DGKH, DHX15, DOCK11, DOCK5, DOCK9, DRAM2, DYM, DYNC2LI1, ECHDC2, EEF2K, EFHD1, EGFR, ELAPOR2, ELF1, ENOX2, EPB41L5, ERRFI1, ETNK2, ETV5, EVA1C, FAM117B, FAXDC2, FBXL20, FBXL4, FBXO32, FBXO42, FCHO2, FGD4, FHIT, FIGN, FKBP5, FLVCR2, FMNL2, FNIP2, FOSL2, FOXO1, FOXO3, FOXP1, FRAT2, FSTL1, GAB1, GALR1, GATA6, GCLC, GLUD1, GLUL, GLYATL2, GNAI1, GRB10, HACE1, HBB, HBP1, HERC3, HERC6, HLF, HMGCLL1, HS3ST1, HS3ST3B1, HSD17B11, HSD17B7, ICA1L, IDS, IGF1R, IGFBP5, IL16, INSR, INTS6, IP6K2, IPMK, IRAK3, IRS2, JMY, KALRN, KANK1, KCND2, KCNT2, KCTD1, KCTD3, KCTD9, KDM3A, KIF13A, KIF13B, KIF5C, KITLG, KLF12, KLF15, KLF7, KLF8, KLHL24, KLHL29, KYAT1, LAMA3, LAMB1, LDAF1, LIN7A, LMX1A, LRBA, MAGI2, MAMDC2, MAP1B, MAP2K6, MASP1, MBNL2, MBNL3, MBOAT2, MCM7, MED13L, MED23, MED27, MEOX2, MINDY3, MITF, MME, MOB3B, MRTFA, MTSS1, MTURN, MTUS1, MXI1, N4BP2L1, NAP1L1, NBEA, NBPF11, NBPF26, NCKAP5, NCOA2, NEO1, NET1, NFATC2, NFKBIZ, NHS, NHSL2, NIBAN1, NNMT, NOSTRIN, NPAS3, NT5DC3, NTRK3, NUDT16, OGA, OGFRL1, OGT, OPHN1, PAG1, PAPLN, PARD3B, PCMTD2, PCSK6, PDGFD, PDK3, PDK4, PDLIM1, PDZD2, PDZRN4, PELI1, PER1, PHACTR1, PIK3CA, PIK3R1, PIP4K2A, PITPNM2, PIWIL4, PLEKHA1, PLEKHA2, PLEKHH2, PLEKHM3, PLXDC2, PLXNA2, PNPLA7, POC1B, PODN, PON2, POSTN, PPIL6, PPM1B, PPM1L, PREX2, PRIMA1, PRKAR1B, PRKX, PRR16, PTEN, PTGR3, PTPN13, PTPN14, PTPN9, PTPRG, PWWP3B, PXDNL, RAB8B, RAD21, RAD51B, RADIL, RAI2, RAMP2, RANBP17, RANBP3L, RANBP9, RAPGEF2, RB1CC1, RBPMS, REPS1, RERE, RETREG1, RFTN2, RGCC, RGS11, RHOB, RHOBTB3, RIMKLB, RMND5A, RNF115, RNF144A, RNF146, ROR1, RPS6KA5, S100A13, SAMHD1, SCN7A, SDCBP, SEMA5A, SEPTIN11, SESN1, SESN3, SETDB2, SEZ6L, SGIP1, SH3BGRL, SH3RF3, SHISA6, SLC10A6, SLC12A2, SLC15A2, SLC2A1, SLC35E3, SLC44A1, SLC7A8, SLITRK4, SLX4IP, SMCHD1, SNCAIP, SNX2, SORBS1, SORBS3, SORT1, SOS2, SOX13, SOX5, SPECC1, SPRED2, SPSB1, SRGAP1, SRGAP2, SSX2IP, STIM1, STK17B, STK24, STK39, SUB1, SUGCT, SULF1, SULT1C4, SUSD4, SYNE2, SYNPO2, SYTL4, TACC1, TBC1D1, TBC1D15, TBC1D19, TBCK, TCF12, TCP11L2, TESPA1, TFDP2, TGFB2, THSD4, TIAM1, TIPARP, TLDC2, TMEM132C, TMEM144, TMEM204, TMEM67, TNIK, TNRC6B, TOR1AIP1, TPCN1, TPK1, TRIO, TSC22D1, TSC22D3, TXNIP, UACA, USP40, USP53, USP54, UST, UTRN, WARS2, WASF3, WDFY2, WDFY3, WDR48, WEE1, XG, YPEL2, ZBTB16, ZFAND5, ZFHX3, ZMAT1, ZNF233, ZNF280D, ZNF385D, ZRANB1

Column: NIHMS1835045-supplement-Supp_table_20_7.xlsx-PVneg_control-Gene
Genes (677): ABCC5, ABLIM1, ACSF2, ADAMTS3, ADAMTS6, ADCY2, ADD3, ADGRA3, ADRA1B, AEBP2, AFAP1L2, AFDN, AFF1, AFF3, AGAP1, AGMO, AGPS, AHDC1, AKAP13, AKT3, ALDH5A1, ANK2, ANK3, ANKH, ANKRD28, ANKRD36, ANKRD36C, ANKRD6, ANKS1A, ANO1, ANO2, ANOS1, ANXA4, AOPEP, APBB2, APLF, ARB2A, ARHGAP10, ARHGAP21, ARHGAP22, ARHGAP25, ARHGEF26, ARHGEF28, ARL15, ARMC2, ASAP1, ASAP2, ATG10, ATOSA, ATP10A, ATP10D, ATP11A, ATP9A, ATXN1, ATXN7L1, AUTS2, AXIN1, BABAM2, BACH2, BAZ2B, BBS9, BCL9, BICC1, BICD1, BICRAL, BLTP1, BMAL2, BMP2K, BMP5, BMPR2, BOC, BRD10, BTBD10, BTBD8, BTBD9, BTRC, C14orf132, C1orf21, C5, C9orf153, CACNA2D1, CADM1, CADPS2, CARMIL1, CARS2, CASK, CATSPERG, CCDC146, CCDC171, CCDC7, CCND3, CCNY, CD109, CD44, CDC14B, CDC42BPB, CDH11, CDK14, CDK6, CDKL5, CELF2, CENPE, CENPP, CEP104, CEP112, CEP120, CEP152, CEP170, CEP192, CFH, CHD6, CHN1, CHSY3, CLASP1, CLIC6, CLYBL, CNBD1, CNKSR2, CNOT6L, CNTN4, COBLL1, COG7, COL14A1, COL16A1, COL21A1, COL8A1, COLEC12, COLGALT2, CPED1, CPQ, CRACD, CRADD, CRHBP, CRIM1, CRISPLD1, CRPPA, CSAD, CSRNP3, CTDSPL, CTIF, CYP8B1, CYTH1, CYTH3, DAPK1, DAZAP1, DCBLD2, DCDC2C, DDX60, DDX60L, DENND1A, DENND4C, DENND5B, DENND6B, DERA, DGKH, DIAPH1, DIP2B, DIP2C, DISP1, DMTF1, DNM1, DOCK1, DOCK11, DOCK7, DOCK9, DOK5, DOK6, DPYD, DPYSL3, DSCAML1, DST, DTNB, DUOXA1, DYNC2LI1, DYRK2, DZIP1L, EDA, EDIL3, EDNRA, EEF2K, EEIG2, EFR3A, EHBP1L1, EIF2AK2, ELAPOR2, ENGASE, ENOX1, ENOX2, ENTREP1, EP400, EPB41L4A, EPHA3, ERAP2, ERC1, ERGIC1, ESR1, ESYT2, EVI5, EVL, EXOC2, EXOC6, EXOC6B, EXT1, FAF1, FAM13A, FAM174B, FAM20A, FAP, FARP1, FARS2, FAT4, FBN1, FBXL20, FBXW4, FCHSD2, FGD4, FGD5, FGF14, FHIT, FIG4, FIGN, FLI1, FLRT2, FMNL2, FMNL3, FNBP1, FNIP2, FOS, FOSB, FOXN3, FOXO3, FOXP1, FREM1, FRRS1, FRY, FTO, FUT8, GAB1, GALK2, GALNT7, GALNT8, GAREM1, GATA6, GLCCI1, GLI2, GLI3, GLIPR1L2, GLIS1, GLS, GLYATL2, GMDS, GOLGA6L10, GOLGA6L9, GPCPD1, GPI, GRB10, GRIP1, GRK3, GULP1, HACE1, HAPLN1, HDAC4, HECTD4, HEG1, HERC6, HMGCLL1, HP1BP3, HSD17B7, HSPA12A, IDS, IGF1R, IGSF9B, IL16, IL17RD, IL1RAPL1, IMMP2L, INMT, INVS, IQCJ-SCHIP1, IQSEC1, IRS1, IRS2, ITGA1, ITGA2, ITGA9, ITGB5, ITGB8, ITPR2, ITPR3, JAK2, JAM3, KALRN, KAT2B, KAT6B, KCNAB1, KCNC4, KCNMA1, KCNN3, KCNS3, KCNT2, KCTD3, KIAA0586, KIDINS220, KIF13A, KIF13B, KIF5C, KIRREL3, KLC1, KLF12, KLF7, KLF8, KLHDC1, KLHL29, KLHL3, KLRD1, KRCC1, LAMB1, LARGE1, LDLRAD4, LENG8, LHFPL6, LIMCH1, LMCD1, LMF1, LMO7, LRBA, LRCH1, LRMDA, LRRC37B, LRRK2, LTBP2, LYPLAL1, MACF1, MAGI2, MALRD1, MAML3, MAP1B, MAP2, MAP2K5, MAP3K5, MAP4, MAP4K5, MAPK10, MARCHF8, MB21D2, MBNL1, MBNL2, MBOAT1, MBP, MCC, MCUB, MECOM, MED13L, MED27, MEF2A, MEOX2, METTL25, MITF, MLLT3, MME, MOXD1, MSH2, MTARC1, MTSS1, MTUS1, MYO15B, MYO1D, MYO1E, N4BP2L1, NAALADL2, NAB1, NBPF11, NBPF9, NCAM1, NCKAP1, NCKAP5, NDE1, NEDD4, NEK11, NEK7, NEO1, NHS, NHSL1, NHSL2, NIBAN1, NINJ2, NLK, NLRP1, NMD3, NOX4, NPAS3, NREP, NRG3, NRK, NRXN3, NSD2, NTM, NTNG2, NUBPL, NUP160, OSBPL10, OSBPL6, OSBPL7, OTUD7A, PACS1, PACSIN2, PAG1, PAM, PAN3, PAPLN, PARD3, PARD3B, PBX3, PCED1B, PCMTD2, PCOLCE2, PCSK6, PDE3A, PDGFA, PDGFC, PDS5A, PDZD2, PDZD4, PEAK1, PELI1, PHACTR1, PHIP, PHLPP2, PI16, PIAS1, PICALM, PIK3CA, PITPNM2, PIWIL4, PKP4, PLA2R1, PLAGL1, PLB1, PLCB4, PLCE1, PLCL2, PLEKHA1, PLEKHA2, PLEKHG1, PLEKHH2, PLEKHM3, PLGLB2, PLS3, PLSCR4, PLXDC2, PLXNA2, PLXNA3, PNPLA7, POLA1, POSTN, PPFIBP1, PPP1CB, PPP2R2A, PPP2R2B, PPP2R2D, PRDM6, PRELID2, PREP, PRIMA1, PRKCA, PRKCE, PRKCH, PRKX, PRMT7, PRR16, PRTG, PTK2, PTPN13, PTPN14, PTPN21, PTPN3, PTPN9, PTPRG, PTPRM, QRFPR, QTMAN, RAB11FIP3, RABEP1, RABGAP1L, RAD51B, RADIL, RALGAPA1, RANBP17, RAPGEF2, RASA2, RASAL2, RASSF2, RBM33, RBMS2, REPS1, RERE, RETREG1, RFTN2, RFX3, RGL1, RHOBTB1, RIMKLB, RIN2, RNF115, RNF130, RNF144A, RNF213, RNF216, RNF217, ROBO1, ROR1, RUFY3, RUNX1, SAMD4A, SAMD9L, SANBR, SCN9A, SCUBE2, SEM1, SEMA5A, SEPTIN11, SERGEF, SESN1, SESN3, SETX, SEZ6L, SFI1, SFMBT2, SGIP1, SGK3, SH3RF3, SHISA6, SHROOM3, SHROOM4, SIPA1L1, SIPA1L3, SKIC3, SLC10A6, SLC12A6, SLC35G2, SLC38A6, SLC39A11, SLC41A2, SLC44A5, SLCO3A1, SLX4IP, SMARCA2, SMARCAL1, SMCHD1, SMCO4, SMOC2, SMYD3, SNCAIP, SNTB1, SNX24, SORBS1, SORT1, SOS2, SP100, SP110, SPATA18, SPECC1, SPRED2, SPSB1, SPTBN1, SPTLC3, SRGAP2, SSC5D, SSX2IP, ST7, STAB2, STAM2, STARD13, STAU2, STIM1, STK38L, STK39, STOX2, STYXL1, SULF1, SULT1A3, SUPT3H, SVEP1, SVIL, SYNE1, SYNE2, SYNPO2, SYT17, SYTL3, TAB3, TANC1, TANC2, TARBP1, TASOR, TBC1D1, TBC1D19, TBC1D22A, TBCK, TBL1X, TBL1XR1, TBX15, TCEA3, TCF7L1, TCP11L2, TEK, TENM4, THSD4, TIAM2, TIPE3, TLK2, TLL2, TM7SF3, TMEM117, TMEM144, TMEM260, TMEM71, TNFRSF25, TNS1, TNS3, TOP6BL, TP63, TPK1, TRIM22, TRIO, TRMT1L, TRMT9B, TSG101, TTC28, TTC39B, TTC7A, TTLL11, UACA, UBAP1L, UBE2E2, ULK2, UNC5CL, USP24, USP40, UTRN, WARS2, WASF2, WDFY2, WDFY3, WDFY4, WDR27, WEE1, WNT9A, XAF1, XG, XPO1, YPEL2, ZC4H2, ZDHHC14, ZDHHC21, ZEB1, ZEB2, ZFHX3, ZFHX4, ZFPM2, ZFYVE28, ZMAT1, ZMIZ1, ZNF263, ZNF365, ZNF385D, ZNF423, ZNF438, ZNF44, ZNF471, ZNF532, ZNF577, ZNF586, ZNF618, ZNF704, ZNF718, ZNF827, ZNF83
